Paper: PMC8004686
Gene lists read by software from the paper's tables and supplementary files (Rummagene). Names were converted to human gene symbols, whatever the organism studied; row order is not kept.

Column: cells-10-00711.nxml--Gene_Name
Caption: for 24 h. Mass spectrometry revealed distinct changes of protein abundances after LPS stimulation (**Table 1**)  Proteins from mass spectrometry dataset with statistically significant (p ≤ 0.05) abundance changes (ratio ≥ 2) after LPS stimulation (1) in MIO-M1 cells and (2) in primary retinal Müller glial cells (RMG)CX3CL1ICOSLGICAM1VCAM1JAM2P4HA2TAGLN2HLA-BFASNTUBA1BTUBB4BSLC39A14EEF1A1SDC2CD82MT2APODXLPDCD1LG2TAPBPSLAMF7NT5C3ATMEM33NRG1CD274BTCISG15CD86DMRTC2NMUR2OAS1B2MMX1HLA-AGBP5SAA1IFIH1VLDLRIFIT1ABCA1CA12PLEKDDX58SEMA4AICAM3VCANCD40LGALS3BPDNAJC3HIRIP3HLA-DRAIFIT3SDC4CLMPPRNPCXCL16HLA-DRB1HLA-CPJA2DNAJC8CEACAM21LUMCD38IFIT5FOLR2GBP6STAT1ECE1VASNITGA4CSF1S1PR3HCAR2MGARPCD80SLC1A3SLC20A1TFPIPLAUSEMA7ACD53LRPAP1EGFRCD68TSPAN6CD47M6PRSLIT3
Genes (66): ABCA1, BTC, CA12, CD38, CD47, CD53, CD68, CEACAM21, CLMP, CSF1, CX3CL1, CXCL16, DNAJC3, DNAJC8, ECE1, EEF1A1, EGFR, FASN, FOLR2, GBP5, GBP6, HIRIP3, ICAM3, IFIH1, IFIT1, IFIT3, IFIT5, ITGA4, LGALS3BP, LRPAP1, LUM, M6PR, MGARP, MT2A, MX1, NMUR2, NRG1, NT5C3A, P4HA2, PJA2, PLAU, PLEK, PODXL, PRNP, RIGI, S1PR3, SAA1, SDC2, SDC4, SEMA4A, SEMA7A, SLAMF7, SLC1A3, SLC20A1, SLC39A14, SLIT3, STAT1, TAGLN2, TFPI, TMEM33, TSPAN6, TUBA1B, TUBB4B, VASN, VCAN, VLDLR
